Gene lists read by software from the paper's tables and supplementary files (Rummagene). Names were converted to human gene symbols, whatever the organism studied; row order is not kept.

Genes (118): AURKA, ASXL2, LSMEM1, ABL1, ABCB7, ADAMTSL1, ALG5, ANK2, BRF1, APC, ARHGEF7, AKR1C1, ACSL1, BMAL1, AXL, TIGAR, AKT1, ALK, BCR, ANKRD30A, ABCA10, ARFGAP1, ATP10B, BCL2L11, BRSK2, ACE, ADD2, ANKRD28, ATP10D, ARHGEF1, BAP1, ADAM23, ATXN7L2, ATG9B, ADAMTS16, ANKRD27, BAX, AMOT, CACNA1D, CADM2, C1orf35, ABCC8, ADAMTS12, BRCA1, ATP6V0A2, ATAD2B, AGTPBP1, CACNA1E, FIRRM, ANKRD13D, ATM, ANKRD36B, APAF1, ADAM33, BRAF, ASTN1, ADAMTS19, ACER2, APLP2, BCAS2, AR, ATR, C19orf38, ACTL6B, CATIP, ATXN2, ABCF2, BTRC, ALDH1A3, BMPR1B, ADAMTS5, AP3B1, ATP2C1, AK5, C9orf43, AKT2, BCAS1, ABL2, AP1B1, ACSS3, CACNA1A, ABCA8, ANO2, NOL4L, ACP3, ANKRD30B, ATP8B2, BTNL3, BRWD3, AQP12A, ARAF, ACOT11, CAMKK1, ACSM5, BRD2, BBS9, BCL2, BLOC1S1, ARFRP1, AP1G2, ARPC4-TTLL3, ADAMTS20, BSG, ATP12A, ARHGAP35, ASH2L, AHCTF1, AKR1B10, ALDH2, BRCA2, ALX4, AURKB, ARHGAP40, APMAP, AKT3, APPL2, SPOUT1, AGMAT
Column: 40425_2019_581_MOESM1_ESM.docx-1-Coding_sequence
Caption: collected multi-region tumor tissues with matched blood from 32 operative NSCLC patients (Additional file **1**)  Table S1. Clinical characteristics of the enrolled 32 NSCLC patients. Table S2. List of target regions of the pan-cancer 1021-gene panel. (DOCX 43 kb)

Genes (119): CNTN1, CDH18, CPSF3, CDKN2A, CBFB, C1QA, CRYBG3, COL14A1, BTK, CD5L, COL6A5, CD99, CDS1, CCDC159, CD300LF, CBX4, CDK18, CDH1, DLST, KASH5, DMD, CDK8, CNOT4, CD9, COPG1, DHCR24, CPSF6, CARS1, CCNE1, COL6A6, CTIF, CDH24, GOLM2, CELA2B, CDK11A, CNGB3, CLINT1, BRD4, DDX24, CASP8, CDH26, CSMD1, CCT6B, BRD3, COL25A1, CAPRIN1, DHDDS, CDK6, CPA1, DHX9, CBL, CGN, COL5A2, CATSPER2, C1S, COL1A1, COL4A6, CSN3, CEACAM20, CCT3, DEPDC4, CDK12, EMSY, CSPP1, CDKN1A, COL4A5, COL9A1, CYP2A13, DCLK2, CASP8AP2, CNTNAP5, CDK19, CDK14, DIAPH1, CNOT3, CHI3L1, CCND3, CTNNA2, CSMD3, CYTH4, DKC1, DDB1, DCST1, COPA, CCND1, CTCF, COL19A1, CD1E, COL5A3, CARS2, CRTAM, DDX3X, CYP3A4, COL5A1, CNTN5, CDK4, CDK13, COL16A1, CHD3, CRTAP, CCDC17, CHD6, CECR2, COASY, CYP4A11, CSNK1E, CLEC16A, CISD3, CCND2, CHD4, CDKN1B, CD274, CNTN4, CTSF, CNKSR2, CNTNAP3B, CASQ2, CLCN7, DGKK
Column: 40425_2019_581_MOESM1_ESM.docx-1-Coding_sequence_1

Genes (118): FAM135B, FNIP2, EPHB1, EXOC6, GALNT13, EYA4, DNAH10, DOT1L, FRMPD2, DDR2, FLNC, CSF1R, EXOC4, GALNT14, FLT3LG, ERBB2, ERG, DPP10, GINS4, EDN1, FRMD4A, DOCK3, ETNK2, GAB3, DYSF, FAN1, FASTK, FAM131B, DNAH9, ESR1, GABRD, FAM114A2, CTNNB1, CRKL, ECHDC1, AGO2, EEF1A1, FNDC4, GIPR, EXTL3, FOXJ2, EIF3I, GKN2, ETV6, EFCAB5, DOCK11, ELAVL3, DNMT3A, F9, FMNL3, DNAH5, GIGYF1, EFNA5, EIF3E, F8, EPHA2, DDR1, CHEK2, FMN2, FSD2, BRINP3, FAH, EPB41L4B, EZH2, GFRAL, FRG1, DPP4, ESD, COL26A1, EFCAB6, FLOT2, FRG2B, FAM177B, CDKN2B, FDCSP, EGFR, FUBP1, FAM13C, EPHA3, EFCAB7, ENPP2, FANCC, EXOC5, FOLH1, DNAJC11, EPB41L2, DRGX, EIF2B5, ERBB4, FRMPD4, MICU3, EPS8L3, FAM3A, DUOX1, EIF4ENIF1, FATE1, EIF1AX, GAD2, DMXL1, ELL3, ENTPD6, CHEK1, CYRIB, DNAJC9, DMXL2, FUNDC1, DZANK1, EXOC7, FSHR, ERBB3, FAM86B1, EIF4H, EPHA5, DNTTIP1, FBN2, CYRIA, GLB1L3, ERCC1
Column: 40425_2019_581_MOESM1_ESM.docx-1-Coding_sequence_2

Genes (120): FGFR3, KCNH6, HPS4, KDM6A, ADGRD1, HECW2, KMT2C, HAP1, HSPD1, FLT4, GNA11, GUCY1A1, KCNQ2, KMT2B, DRC11, FAT1, H3C2, KRT9, HNF4A, ITPKB, IBSP, KIF26B, FOXL2, IL13RA2, HDAC6, GPATCH2, GRIA3, FLT1, IKBKE, GAB2, LIPN, HLA-DRB5, FCGR3A, GPS2, GPAT2, TMEM131L, KDM4A, MROH2B, FLT3, KIAA1191, KTN1, IFT172, IL27RA, HOMER2, ELP1, IGSF9, LILRB4, HYDIN, LARP1, LCT, KIFC1, KEAP1, FGFR2, GATA3, IMPG1, ITGA9, ITIH1, ITFG2, KIAA0319, KLHL14, GNAS, KIR2DL3, ITPR1, HECTD4, L3MBTL1, ADGRG5, FGFR4, ADGRA3, FGFR1, ARHGAP45, HCN1, ITLN2, INHBA, HAUS6, IL1RAPL1, KIR3DL3, CEMIP, FCGR2A, HPS3, ADGRD2, KRTAP5-5, GUCY2C, INPP5J, HECW1, GNPTAB, ITM2A, FOXA1, FLCN, LETM1, FCGR2B, KLHL1, HAAO, HID1, HAUS5, HLA-DRB1, GNAQ, GLYR1, KIF1B, LGALS13, HMCN1, KRT2, GRIK2, IL11RA, KCNAB2, RUBCN, HSPA12B, FBXW7, CRACDL, GMDS, KIFAP3, LARGE2, GOLGA4, LCTL, LCN10, KIF5B, ITGA8, TMEM94, LILRB3, KIF13A, KLK1
Column: 40425_2019_581_MOESM1_ESM.docx-1-Coding_sequence_3

Genes (120): LRRD1, NRXN1, MTM1, MIER2, NRXN2, NELL1, LUZP4, LRRC72, MAP3K1, MYLK2, MTR, MBIP, MDN1, MORC1, MICALL1, NLRP4, MYO3A, MAPK3, MYH4, MED23, MCOLN2, LMAN1L, LRBA, MTTP, MUS81, LRSAM1, MRPS18B, NBPF10, ADGRL3, CARMIL3, MDGA2, INPP4B, NCF2, MYH2, NLGN3, MLPH, MRPL24, MAN2A1, LRRC7, MSI1, NFE2L2, LUC7L2, NUP205, MAEL, MAPKAPK3, MRPL1, KRAS, MORN1, KMT2C, NT5C3B, NOP2, LMBR1L, NUTM1, NCOR2, MCF2L2, KDR, MAP2K4, JAK2, NARF, NWD1, LRP2, METTL14, MAP2K1, LTBP1, MEFV, MYBPC2, NTM, MAPK1, MUC5B, IRS2, MAP4K1, MYOM1, MYL5, NMI, LPCAT4, MYB, HDAC1, LRRC2, MID1, LRP4, NUP210, LRRFIP2, MYH9, NXF1, HGF, IDH2, NAT10, NOS2, NCKAP1, HDAC4, IGF1R, KIT, LRP1B, NOS1, NBPF1, MGAM, MAP2K2, NUDCD2, NAV3, MYCBP2, METTL5, MTA2, NACAD, IL7R, MBTPS2, MAGI1, NEK5, MAP2, MAPRE3, JAK1, HRAS, IDH1, MYH15, NCOR1, NLRC3, NIPBL, MAST1, MYH8, JAK3, MYL6
Column: 40425_2019_581_MOESM1_ESM.docx-1-Coding_sequence_4

Genes (118): P4HB, PDE1C, MED12, PCYT1A, PLAC8, PDILT, PEX6, PRKCD, POTEG, POLR3GL, MDM2, PKLR, RAB6A, NOTCH1, PHACTR3, PDRG1, HACD3, RAB3GAP2, PCNX2, PCLO, POLDIP2, OR2T4, PCNT, MLH1, PTBP3, MS4A1, PTPRA, OBP2B, POM121L12, PTPRM, PREB, PQBP1, PSG5, PDIA5, MCL1, PRRX1, PI4KB, MDM4, PPA1, PRUNE1, POLR3B, PTGES3L-AARSD1, OTOGL, PTPN13, MITF, PRKDC, PLOD3, PARP4, OSBPL10, PHF20L1, PCSK5, PIP5K1C, PCK2, PRKAG3, OVCH1, PLCB4, QRICH2, NOTCH2, PLXNA1, PLK2, OTOA, PSIP1, MLH3, PLCZ1, PDCD6, NF1, PIWIL1, PSMC4, PDE2A, PABPC4, PRKX, PSG2, MSH6, OR4A15, PTPRD, OCA2, PRSS1, RAB1B, PAGE1, MPL, PHYH, PSTPIP1, RAC2, PKD1L2, POLR2J, MSH3, PPP1R17, MYC, PIP4K2C, MET, POLE, OR5L2, PRKACA, PDE4DIP, NF2, POLRMT, PSMC6, PPIL2, PLEC, OBP2A, PPEF1, OR4C6, OR6F1, PPFIBP2, PAEP, PPDPF, MSH2, MYD88, PTGS2, PKHD1, PREX2, PTCD3, PRKN, PACS2, MTOR, PPP4R4, PYHIN1, PGAP1
Column: 40425_2019_581_MOESM1_ESM.docx-1-Coding_sequence_5

Genes (117): OBI1, PSMB5, PIK3R1, SAGE1, SPART, SLC17A8, RYR2, SLCO5A1, SERPINA7, SELP, SSH2, RUNDC3A, SLC45A1, SPATA13, RPTOR, SPRED1, PDGFRA, PALB2, SIDT2, SLC30A5, NTRK3, PMS1, SLC43A1, SPPL3, SCN3A, SHISA4, RARB, PDGFRB, PMS2, RAPGEF2, SIK3, SGPL1, RRP7A, SETD2, SLC38A5, SIM1, SCN7A, SRRT, SAMD8, PSMB1, SLC5A1, PTCH2, SF3B1, RELN, REC8, NTRK1, RFX3, RASEF, SLC13A3, SGCZ, RERE, RPL36A, NOTCH4, SH2D3A, SLC25A30, SNTG1, SH3BGR, SGK1, SAFB2, SAG, ST6GALNAC1, ST18, RUNX1, SH3PXD2A, SF3B3, SLC35B4, SLC6A5, SLC4A10, SCN9A, SMTN, RYR3, PRKAA1, SLC25A1, REG1B, SLC2A2, SLC17A6, RPUSD4, PIK3R2, SF3B6, RBM6, SLC38A4, SSBP3, PIK3CB, SLC26A3, SI, SF1, PIK3CA, NOTCH3, RALBP1, SPTA1, SDK2, SEC14L4, SEH1L, SETD1B, SPAG16, SLC35B2, RREB1, RPS5, SIM2, RBMX, SORCS3, RCC1, SLC8A1, NRAS, SPPL2A, SEMA6A, SGIP1, PTCH1, SCN10A, SLC4A4, COP1, SPINT1, RPL22, SEC24B, RNF215, PDK1, RPS6KA1
Column: 40425_2019_581_MOESM1_ESM.docx-1-Coding_sequence_6

Genes (119): TTF2, TEX35, TMEM132D, TMEM80, TMX3, TP53BP1, THBS2, UGT8, TNFAIP6, TBC1D1, TRIP11, SMO, RARA, TUBGCP4, TCF20, TESC, TSR2, TARBP1, TCP11, TMTC4, PTPN11, TRIO, THSD7B, TGM5, STK31, TUBA3C, SYCP2L, U2AF1, TPCN1, RPS6KB1, U2AF2, THSD7A, SMARCA4, RB1, TRIML1, TEK, TMEM247, TBX15, TRUB1, RET, TLL1, TAF6, SYNE2, TRMT112, TRIM58, TBC1D3, TIMP3, TNFSF4, TBX3, TNN, TGDS, TJP3, TUBGCP5, TTN, TMEM145, STAT6, SRC, RAF1, TPH2, STAT4, TBX22, TNNT1, TYK2, STAG2, TMC2, UBE2Q1, SYNJ2, SYNE1, TPMT, TNS3, TMEM120B, SUPT5H, ULK3, TSPAN12, ROS1, STAT3, TNR, TFDP1, TBC1D5, SUPT6H, TIMD4, STAT1, RNF43, TBC1D21, UMOD, TGM2, SULT1A4, TMEM87A, TMED8, TRIM33, TIMM44, TERT, TSKS, STK11IP, UCK2, ROCK1, TLE1, TYRP1, PTEN, RICTOR, RHOA, UCHL3, RHEB, TRIM51, STX3, TPTE, UBASH3A, TAF1B, SLC38A12, TBL1X, SMARCB1, THEM5, STK11, TBP, TSGA10, TCF4, UBE4B, TRPC5, THOC1
Column: 40425_2019_581_MOESM1_ESM.docx-1-Coding_sequence_7

Genes (61): CFAP251, WAS, WDR44, USP34, ZNF614, ZNF541, XPO5, WDTC1, XPO1, UNC13A, ZNF143, ZNF804B, SYK, WSCD2, XRCC1, ZNF512B, VPS13A, WASL, ZNF385A, WLS, VEZF1, TSC1, VEGFA, WDR62, VAV1, USP39, ZNF687, ZNF711, CFAP44, ZDHHC11, ZNF350, ZC3H7B, UNC13D, ZSWIM8, VHL, WWP2, ZC3H13, VIT, ZFC3H1, USP45, ZNF705G, TSC2, XBP1, USP12, ZNF563, ZMYM4, ZNF705B, USP48, ZFR, XPO4, TSLIG1, TP53, TMPRSS2, ZAP70, VILL, TOP1, ZNF414, UNC5D, WDR72, VPS33B, VSIG4
Column: 40425_2019_581_MOESM1_ESM.docx-1-Coding_sequence_8

Paper: PMC6448263
